Source: Rummagene, which extracts columns of genes from supplementary tables. Genes are given as human symbols even where the study used another organism, and not in the table's order.

Genes (1300): FOXI2, HOXB5, HOXA1, GBX1, PLXNA3, ZNF568, ZNF780A, ZNF175, ISL2, ZNF416, ZIC2, CERS3, ZNF33A, FOXD2, ZNF449, RORA, ZNF510, LEUTX, ZNF227, ZNF619, ZNF362, ZNF479, KMT2C, GTF2F1, GTF2E2, VENTX, ZBTB44, SLC22A4, ZNF549, RFX3, ATOH1, ZNF664, ZNF264, SSH3, AHDC1, ZNF285, ZDHHC11, USF3, NOTO, NFYA, ZBTB21, RBM20, TRIM3, RC3H1, TAX1BP1, ZNF598, ZNF428, PROX1, CHRAC1, MRRF, ATXN7, TOX2, ATF7, PRDM13, ZNF564, ZNF800, ZNF443, ZNF823, ETV3L, U2AF1, LIN28B, POGK, DMRTA1, ZBTB46, ZNF610, ZNF638, ZNF706, PAX2, ZXDB, PHOX2A, THAP7, EN1, ZNF296, ZNF689, ZNF783, HIC1, BAZ2A, TCF23, PLXND1, NKX2-6, TFDP2, ZNF627, WNT8B, RNF138, BBX, ZNF256, HOXD12, TLX3, MLLT1, BOD1L1, SMARCA5, FOXN2, MESP2, HOXB9, ZNF711, CHD2, ZBTB25, ZBTB26, PRDM6, ZNF708, ZNF595, MXD1, HOXA3, DHX34, ZNF575, THAP11, ZNF705A, EDF1, MSGN1, ZNF302, ZNF875, VSX2, FOXK1, ZNF213, PRDM14, OVOL1, BHLHE23, ZNF777, ZNF572, SMARCC1, DNAJC1, ZNF517, ZNF716, ZNF684, TIGD2, ZNF333, NHLH1, SSB, ELK3, ZNF391, ZNF616, ZNF569, HMGB1, RFX7, ZNF470, ZNF140, FOXN1, TFCP2, PCGF6, ZNF793, ETV3, DUSP12, SOX18, MIER2, ZNF512, ZNF599, ZNF641, ZNF341, CSDE1, ADAR, ADAMTS19, ZNF680, ZNF586, NCOA2, ZFP82, ZNF799, CRAMP1, SIX1, KAT5, SHPRH, MET, PPP1R13L, TIGD3, ZNF436, PHF21A, AFF3, CCDC71, ADNP2, LARP4B, AIRE, ZFP14, ZNF792, HOXD8, ZNF518B, ZBTB24, ZNF211, ZNF382, PKHD1, ZNF90, ZNF485, ZNF775, PRDM8, ZNF225, SEMA4A, FOXL1, SMARCA1, DEK, ZFP69, ZNF600, H1-0, ZNF155, MACF1, NRF1, ZNF674, MYCL, FOXD4L6, FOXB2, DOT1L, ZNF843, ZNF606, TGIF2, TUT7, ZNF221, HELT, POLE3, ZNF558, ZSCAN31, GTF3A, ZNF106, RBAK, KRABD5, UNCX, ZNF121, ZNF835, ZNF318, CBX2, PITX3, RAG1, SALL3, RNF125, HOXC9, RCOR2, CERS2, ZNF576, SMAD6, POU4F1, TUT1, TRERF1, CTCFL, NFAT5, ZNF827, ZSCAN2, GABPA, DPF1, H1-10, ZNF563, MYRFL, TBX18, ZNF502, ZNF30, ALX1, BATF2, CBLL1, H1-1, IRX3, ZNF705D, PDS5B, ZNF582, BARHL2, TLX2, ZNF462, YOD1, NFATC2, DVL3, KLF8, ZNF417, ZNF138, BNC1, ZNF605, FOXA3, GTF2H2, DMRTA2, BRPF1, ZFP62, ZMAT1, GRHL3, E2F6, ZNF585B, FIGLA, ZC3H8, H1-4, ZNF746, SRCAP, TBXT, HOXB4, TFDP3, ZNF679, ZNF678, PREX2, ZKSCAN8, ZNF320, ZNF697, ETS1, NFIA, IKZF2, ZNF791, TBX22, HNF4G, LHX5, THAP3, BHLHA15, RPA2, ZNF782, ZFR2, TFAP2B, TEAD2, ZBED4, TFAM, DUS3L, ZNF317, HOXA13, ZNF432, EEA1, ZNF114, MKRN1, ZNF16, TPRX1, ZNF660, SF3A2, ZNF383, CASP8AP2, ZC3H13, SOX21, NCOR1, RLF, CHAMP1, BCL6B, LMX1B, SP100, ZNF385D, DEPDC7, HES4, ZNF703, CREB3L3, ZNF804A, CEBPG, MIER3, ZNF454, GPR155, ZNF687, HIVEP1, SSH2, SORBS2, ZNF345, ZFP2, NFX1, SMARCC2, HEYL, TFE3, MYOG, HES6, ZNF511, FOXC2, ZNF765, KIN, ZNF550, NFXL1, PRDM1, PLAG1, IRX4, BHLHE22, ZNF276, LARP7, NHLH2, SUZ12, WDHD1, SP4, THAP12, VPS72, H1-8, MAFK, LHX1, ZNF142, ZNF577, DLX3, PAX6, DZIP1, ZBTB34, FOXD4L5, NKX2-3, TFAP2D, CREBRF, DMAP1, ADAMTS17, TFEC, MKRN2, ZNF20, LIN28A, CDX1, NCOA1, PRMT3, ATMIN, FOXR2, ZNF23, SP5, COPS3, SEBOX, ZBTB39, MYRF, ZNF808, MTF1, RORB, SMAD7, ZSCAN21, ZNF280A, NFATC1, ZNF648, ZNF41, RNF113A, ZRSR2, OSR1, ZNF326, ZBTB41, ZNF555, ZFP3, RBM26, LARP4, ZNF300, ZNF620, IQCN, ZNF709, COPS2, ZBTB2, ZNF649, GATA5, ZNF710, ZNF519, MKX, ESRRB, POU2F1, ZNF263, ZNF738, ZNF311, HMGA2, ZNF445, ZIM3, FARSB, SP8, SOHLH1, HMGB3, ZNF232, DEPDC5, EP400, SKI, RPA4, ZNF579, FGD1, ZFP28, MGMT, ZNF446, PGR, CUL2, ZFP30, ZNF772, HLA-DRB3, ZNF343, RNF166, ZNF488, ZNF354C, NPAS3, IRX2, TLX1, MBNL2, TSHZ1, PRDM15, SIX4, ZNF226, SREBF2, ZNF676, DRGX, JAZF1, RHOXF2, ZNF804B, MKRN3, THAP5, TIGD4, ZNF585A, BDP1, KAT7, THRB, NR6A1, ALX3, NKX2-4, ZNF528, TGIF2LY, PRB4, GRM6, OTX2, HOXB6, CUL4A, FEZF2, JRKL, ZNF334, ZNF837, ZKSCAN7, SP140, HELZ, ZSCAN5B, ZKSCAN5, HEY2, RGS6, ZNF8, CENPB, VAX2, THAP2, GRHL1, ZNF287, SETBP1, ZNF404, DPRX, ZFP41, MBD2, ZNF79, ZNF92, HLA-DQB2, ZHX1, MIDEAS, ZNF180, ZNF841, MTA1, ZBED3, TBX15, NFIX, PLXNB2, ZNF662, IKZF4, DEPDC1, ZNF486, NEUROG3, ZFR, SOX6, ZFP36L1, ZFP92, ZNF493, ZNF713, ZFP37, PKHD1L1, XPA, ZNF154, ARID2, DPF3, ZNF658, ZNF763, ZUP1, TBX10, ZNF18, NKX2-8, TRMT1, MSC, RBM27, ZNF74, YBX1, INSM2, ZNF836, PLEKHA4, ZNF99, TERF2IP, ARX, RBSN, ESX1, ZNF141, SKIL, SKOR1, HOXB1, REPIN1, KAT8, BATF, ZNF354A, PBX4, DACH2, ZNF268, GLIS2, ZNF700, ZNF831, ZNF253, FOXP1, PSMD12, ZSCAN9, SOX7, CUL3, ZNF250, THAP10, ZNF135, KLF7, BARX2, CPXCR1, DZIP1L, EBF1, ZNF821, ZNF157, ZBP1, HOXC12, ZNF396, LCOR, NPAS1, ZFY, MEF2B, ZNF202, ZNF136, ZFHX2, ZNF438, ZBTB49, ZNF670, EBF3, HOXD10, ZNF366, DMRT2, LARP6, HOXD3, RHOXF2B, DACH1, DEPDC4, ZBTB7B, GTF2F2, USF1, ZIC5, ADGRA1, LMX1A, MYF5, ZFP90, SKIDA1, ZNF431, ZNF35, ZNF230, ANKZF1, SOX8, ZFP57, DSP, RC3H2, ZNF624, FOXN4, ZBTB37, NKX6-1, HESX1, SSH1, KRTAP5-9, ZNF439, HOXA7, TRMT1L, TBR1, HINFP, ZNF215, TBX5, ZNF134, FOXB1, ZNF182, EOMES, TFAP2E, E2F7, ZC3H11A, ZNF474, NOC4L, TBX20, ZNF208, KLF14, ZNF566, BAZ2B, AEBP2, ZNF776, ZNF704, YEATS4, ZNF506, FOXR1, TIGD7, ZNF107, ZNF461, LARP1B, PAX3, ZNF48, ZNF322, H1-2, UBE2K, E2F2, ZKSCAN2, BSX, DMRTB1, GTF2IRD2, SP1, ZNF275, NR0B2, RAX, ZNF507, ZNF319, SMAD9, ZFP69B, TTF1, TIGD5, NR5A1, ZSCAN10, MBNL3, BRD9, SIM2, MST1R, TERF2, CPSF4, ZNF480, ZNF721, RIOK2, ZNF283, MIXL1, MBD1, NKX6-3, FOXD4L1, NRL, OTOP3, ZNF699, ZNF682, IRX1, TRIT1, MBD3, ZNF205, E2F1, RNF114, MATR3, DNAJC2, ZNF132, ZNF671, MAEL, KIAA1549, ONECUT1, COPS4, ELK4, HOXA2, ZNF490, LCORL, PBX1, ZNF628, POU5F1, RXRG, SOX2, ZNF441, ZMAT2, MINK1, ETV4, GSC, ZNF19, ZNF516, ZNF695, ZSCAN25, PBRM1, ZNF714, INF2, UBR4, GMEB1, DUXA, PROP1, POU4F2, ZNF707, SSRP1, ZC3H18, ZNF774, ATOH7, IRF5, PCSK6, SOX14, CEBPZ, HSF5, RARG, ZNF559, ZNF701, EWSR1, ZNF286A, RAX2, EVX2, ZNF77, ZC3H6, THAP4, ZNF527, RAD51, POU2F3, RBPJL, ZNF691, PPP1R10, ZNF608, ZNF496, PRDM10, SOX30, SMARCE1, PPP2R3B, GTF2IRD2B, TCF24, SNAI3, U2AF1L4, RBM5, ZNF789, PAX7, ZC3H15, CERS4, ZNF771, ZNF654, BARX1, SETDB1, ZNF233, TERF1, ZNF761, ZC3H7A, TIGD6, RHOXF1, ZSCAN1, ZNF547, RBM10, CHD6, ZNF251, ZNF174, OLIG3, ZNF234, FAM170A, HIVEP3, HOXD13, RELB, TRIM23, SIX5, MRPL28, ZNF764, GLI1, FOXE3, ZNF607, ZNF621, EMX1, ZBTB7C, ZNF28, MIER1, SOX3, CUL4B, EBF4, ZNF75A, H1-5, ZIC4, HES2, CPSF4L, GZF1, CERS5, OLIG1, NOBOX, RAPGEF3, DLX1, ZNF583, ZNF790, HOXA6, ZNF197, ZNF37A, ZNF124, LENG9, RBM6, ZSCAN26, POU3F1, STAT2, LHX8, TCEAL8, ZNF25, ZNF254, ZNF778, ZBTB12, TEAD1, ZBTB45, RELL2, ZNF57, CHD7, APTX, NKX3-2, PMS1, TCF19, CDX2, ZNF304, TADA2A, ZNF846, ZNF316, KAT6A, ZNF622, ZNF557, POU4F3, DBX2, ZBTB47, ZNF324, HES7, BOLA1, CERS6, ISL1, CUL1, ZNF440, FOXA1, ZMAT4, ZNF385C, CSDC2, PLEK, EXOC2, HMGB2, FERD3L, PARP12, SOHLH2, ZNF501, TCF15, ZNF571, GSC2, ZNF644, TSHZ3, RGS11, ZNF718, ZNF589, DMC1, ZNF98, SETDB2, ZNF71, ZNF177, KRTAP5-1, ZNF768, FOXL2, RUNX2, ZNF805, FOXD4L3, ZNF133, KNTC1, NUP42, ZNF653, GLIS1, ZBTB35, ZGPAT, DNAJC21, DBX1, DLX6, NOC3L, ALX4, E2F5, KLF15, DEPTOR, LHX4, ZNF281, H1-6, RNF213, ZNF84, DVL2, NFKB2, ZNF514, HOXB8, KLF17, ZNF618, HP1BP3, NEUROG1, MESP1, UNKL, SIX2, ZNF430, FEZF1, ZBED2, PHOX2B, DMRT3, USP39, ZNF565, RAPGEF4, MTA2, ZNF346, MNX1, ZNF615, LGR4, ZNF587, ZNF626, AKAP8L, ZNF570, CUL5, ZNF10, HSF1, FOXP4, GATAD1, ZDHHC19, ZNF780B, HES5, ZNF787, ZNF513, ZNF668, MEOX1, ZNF594, NRK, ZNF512B, CRX, ZIK1, HAND2, GSX2, RFX1, PRB3, MBD4, SHOX2, YBX2, NPAS4, ATF4, GON4L, PDX1, ZNF17, ZNF609, ID4, STAT5A, POLR2L, RFX4, CHD1, FBXO41, RFX6, ZBTB4, PIKFYVE, DNAAF9, HMGA1, SP6, LHX9, FOXD4, ZNF101, PLXNA2, TERB1, ZNF845, ZFP1, SLC39A10, ZNF284, ZNF2, SCRT2, ZNF540, HMG20B, GSX1, FOXI1, PLEK2, NR2E1, ZNF165, ZNF524, ZC3H14, HMGXB4, ZBTB43, MIS18BP1, DEPDC1B, BACC1, ZNF81, ZFP42, POLE4, TAL2, MAFA, ZNF160, GCM2, ZNF567, TGIF2LX, ZNF280C, AHCTF1, ZNF169, TIPARP, MYOD1, GLIS3, ZNF487, ZNF69, ZNF613, HMG20A, PLXNA1, ANAPC2, ZNF3, TEF, KMT2A, ZNF667, NEUROG2, IRX5, ZNF491, ZNF784, ZFP36, TRAFD1, FOXA2, DISP3, AKAP8, ZC3H10, ASCL2, ZNF773, VAX1, HMX2, EIF3K, IRX6, ZNF596, GATAD2B, YY2, SIM1, SALL4, CREB3L4, ZNF543, PTF1A, ARGFX, PLXNB3, SF3A3, ASCL4, ZBTB10, ASH1L, JDP2, ZNF749, ZBTB5, SCML4, FOXP2, FOXP3, ZNF561, HLA-DQB1, ZNF556, ZNF354B, FOXS1, HNF1A, POU3F3, ZNF597, NCOA3, TOX3, NEUROD1, ZSCAN29, EN2, ATF6B, MYSM1, ZSCAN22, ZSCAN20, E2F4, ZC3H3, NANOG, ZNF526, PRDM16, NEUROD4, ZNF554, HES3, ZBTB9, PAX4, PLXNA4, IKZF3, ZNF717, ZNF347, ZNF497, FOXO6, DMBX1, ZNF429, FAM171B, TBX6, ZNF418, ZNF500, ONECUT3, TRIM32, VSX1, AFF1, RNASE2, SOX1, NUFIP1, ZNF45, ZNFX1, RGS9, ZNF677, ZNF407, ZNF260, THAP8, PAX9, HAND1, ZNF625, RGS7, ZBTB6, SP7, BPNT1, MEIS3, NCOR2, ZNF239, ZSCAN23, ZXDA, ZNF471, PROX2, ZNF696, HOXD4, SPIC, ZNF229, ZC3H4, HOXD11, TUT4, MBNL1, HMX3, HOPX, RAPGEF5, HOXC11, OTP, PRDM7, ZNF425, RARB, ZNF70, ZNF112, ZSCAN5C, ZNF830, ZNF529, RNF113B, TP73, ETV6, ZNF530, POGZ, FARSA, ZBTB14, FOXD3, ZNF546, FIZ1, ZNF623, CDX4, ZNF460, THAP9, ZNF503, ZNF766, TBX4, SCRT1, ZNF75D, BATF3, PRR3, PRDM5, ZNF367, ZSCAN32, GATAD2A, ZNF385B, ZNF655, UNK, FOXQ1, LARP1, ZNF560, KAT6B, HMGB4, ZNF26, OTX1, GPATCH8, ZC3H7B, AFF4, HDX, FMNL2, LBX2, ZFP91, YEATS2, MAFG, ZNF100, SLC30A9, ZNF740, E2F8, MTA3, ZNF257, ZNF224, BARHL1, PRR12, CEBPA, ZNF420, BOLA3, ZSCAN16, ZNF578, ZBTB3, CHD9, ZNF683, GFI1B, DVL1, ZFYVE26, PLXNC1, ISX, ZNF541, POU3F4, NKX6-2, ZMAT5, ZNF335, HOXC5, ZFAT, ZNF786, FBN1, TOX, ZNF223, ZIC3, BMAL2, LBX1, SCAPER, ZFPM1, ZNF408, ZNF398, ZNF433, ZNF829, SLC4A10, KLF16, POU6F2, ZC3HAV1, ZNF184, RBM22, NFRKB, IRF6, ZNF484, CENPT, GATA1, TOX4, MECP2, ATOH8, SLC2A4RG, DMRTC2, ZNF770, ZNF548, ZNF581, HOMEZ, ZNF681, DHX57, CD36, THAP1, AP5Z1, PPARG, ZNF483, AKNA, HOXD1, PSMD11, ZSCAN4, ZNF34, FEV, ZNF214, ZNF385A, ZNF33B, IKZF5, SHOX, SRY, CARHSP1, ESR2, GBX2, ZNF521, ASCL3, PLXNB1, THAP6, H1-3, ZNF235, CBLL2, ZNF414
Column: 13104_2015_1039_MOESM8_ESM.xls-Unknown-Unknown_specificity

Genes (16): BHMT2, CNBD1, GPS2, H4C5, ARID2, EZH1, FGFBP1, CIMIP2A, APOL2, ASXL2, IRF6, SERPINB13, TIMM17A, TP53BP1, MBD1, CEP76
Column: 13104_2015_1039_MOESM7_ESM.xls-I-gene_set_I

Genes (76): CCND1, TCF7L2, EZH2, DNER, HLA-B, CD1D, PHF6, PCBP1, FOXA1, TET2, TRAF3, QKI, SOX17, TNFRSF14, KMT2A, SPEN, WT1, DDX5, TPX2, TENT4B, RIT1, CCDC6, CDK12, MAP4K3, MED12, POU2F2, MYOCD, AJUBA, ERCC2, RHEB, EPHA2, RPS15, SGK1, RXRA, DIAPH1, ZFHX3, SMAD2, CARD11, TGFBR2, TAP1, CDKN1A, NCOR1, ZNF750, H3C2, ELF3, TNF, PRDM1, CD79B, PPP2R1A, CUX1, PPP6C, CEBPA, ALPK2, KLHL8, DIS3, ARID5B, ALK, H1-4, SRSF2, FOXQ1, BRCA1, CD70, MET, GUSB, KIT, TENT5C, SOS1, SMC1A, GNA13, XPO1, PTPN11, ING1, EIF2S2, RAD21, STX2, TRIM23
Column: 13104_2015_1039_MOESM7_ESM.xls-II-gene_set_II

Genes (83): ERBB3, MAP2K4, VHL, DNMT3A, PBRM1, TP53, ACVR1B, CTNNB1, CHD8, GATA3, BAP1, KRAS, ERBB2, EGFR, SMC3, ASXL1, ARHGAP35, FBXW7, KDM6A, ARID1A, NOTCH1, SETD2, NSD1, RPS2, KDM5C, RB1, CDH1, MAP2K1, INTS12, BCOR, CBFB, DDX3X, ATM, PIK3CA, RBM10, SMARCB1, AKT1, HRAS, MGA, RHOA, SPOP, RUNX1, NF1, IDH1, SMARCA4, SMAD4, NPM1, TBL1XR1, KEAP1, CTCF, FAT1, KMT2C, CASP8, FGFR2, CHD4, MTOR, U2AF1, HLA-A, RASA1, MAP3K1, GNPTAB, MYD88, APC, RAC1, STAG2, CDKN2A, PIK3R1, PTEN, BCLAF1, SF3B1, POLE, FLT3, BRAF, FGFR3, NRAS, STK11, RPL5, IDH2, NFE2L2, CDKN1B, EP300, B2M, CREBBP
Column: 13104_2015_1039_MOESM7_ESM.xls-IIIAB-gene_set_IIIAB

Genes (26): APC, KRAS, NF1, KDM6A, ARHGAP35, NPM1, FAT1, CTCF, SMAD4, BRAF, CDKN2A, PBRM1, GATA3, EGFR, BAP1, ARID1A, PTEN, SMARCA4, PIK3CA, VHL, SETD2, TP53, KEAP1, PIK3R1, MAP3K1, NRAS
Column: 13104_2015_1039_MOESM7_ESM.xls-IIIB-gene_set_IIB

Genes (99): MYD88, RAC1, TIMM17A, VHL, SPOP, MAP2K4, CDH1, SERPINB13, FGFBP1, CTNNB1, NFE2L2, SMC3, U2AF1, DDX3X, EP300, RPS2, SETD2, HRAS, KDM6A, CBFB, SMARCA4, STAG2, POLE, ARID2, PBRM1, IDH1, CNBD1, KDM5C, RASA1, NPM1, TP53, FAT1, RHOA, INTS12, PTEN, AKT1, FLT3, BRAF, ASXL2, NF1, MBD1, CIMIP2A, EZH1, TBL1XR1, TP53BP1, CEP76, ATM, HLA-A, NRAS, KEAP1, H4C5, ERBB2, MGA, BCOR, CTCF, GATA3, CHD8, KMT2C, SMAD4, B2M, MAP3K1, PIK3R1, FBXW7, APOL2, BHMT2, STK11, NOTCH1, GPS2, RBM10, APC, NSD1, IDH2, SMARCB1, CHD4, IRF6, RB1, CDKN1B, RPL5, MAP2K1, ACVR1B, KRAS, BCLAF1, FGFR3, CDKN2A, ASXL1, ARHGAP35, ERBB3, CASP8, DNMT3A, SF3B1, GNPTAB, CREBBP, FGFR2, BAP1, ARID1A, PIK3CA, MTOR, EGFR, RUNX1
Column: 13104_2015_1039_MOESM7_ESM.xls-I_IIIAB-gene_set_I_IIIAB

Genes (159): CASP8, CTNNB1, TGFBR2, SGK1, SRSF2, MET, IDH1, FOXA1, QKI, SOX17, RPS15, DIAPH1, CARD11, EGFR, INTS12, GNA13, ERBB2, PRDM1, TET2, DDX5, HLA-A, GNPTAB, EZH2, TPX2, TNF, BCLAF1, KMT2A, TRIM23, PCBP1, DIS3, EPHA2, PTPN11, ING1, ALPK2, ZNF750, CD79B, TENT5C, FGFR3, SMAD4, SMARCB1, H1-4, APC, CBFB, DDX3X, STK11, RPL5, CHD4, RHEB, STX2, PPP6C, FAT1, SMC3, NFE2L2, PIK3R1, SOS1, PTEN, TAP1, H3C2, RHOA, RAC1, BRAF, MTOR, RPS2, CTCF, RIT1, RB1, STAG2, KDM5C, ARID1A, RXRA, KMT2C, CUX1, MAP2K1, BAP1, FOXQ1, POU2F2, RAD21, FBXW7, NOTCH1, VHL, MYOCD, ZFHX3, PPP2R1A, DNMT3A, B2M, WT1, AJUBA, MAP4K3, BCOR, DNER, FGFR2, CDKN1A, POLE, GATA3, ASXL1, NF1, PHF6, ATM, KDM6A, IDH2, EP300, EIF2S2, SPEN, NRAS, KLHL8, SETD2, SMARCA4, FLT3, AKT1, NSD1, CREBBP, ERBB3, TENT4B, ALK, HRAS, CDK12, ARID5B, TCF7L2, ACVR1B, RUNX1, KRAS, ARHGAP35, U2AF1, TRAF3, MED12, CCDC6, CEBPA, ERCC2, XPO1, SF3B1, SMC1A, SMAD2, CD70, KIT, RBM10, ELF3, TP53, CDH1, CD1D, HLA-B, KEAP1, SPOP, NPM1, TBL1XR1, CCND1, BRCA1, NCOR1, GUSB, PIK3CA, PBRM1, CHD8, MYD88, MAP2K4, MGA, RASA1, CDKN2A, CDKN1B, TNFRSF14, MAP3K1
Column: 13104_2015_1039_MOESM7_ESM.xls-II_IIIAB-gene_set_II_IIIAB

Genes (1930): MYT1, NFIB, ENO1, STAT6, TFDP1, CUX1, E4F1, POLR1E, HOXD4, HSBP1, LHX5, ZNF592, MNX1, FOXD1, ZNF395, ZNF454, IVNS1ABP, TRIP4, BCL6, ZNF613, MNT, ZNF267, LHX3, ZKSCAN7, ZNF215, PHF8, ZNF232, BCOR, TADA2A, GTF3A, HIF1AN, PARN, ZNF383, HNRNPR, YBX2, TLE5, MEF2C, ZNF700, ZNF587, HMBOX1, ZNF709, SAP30BP, SSX4, ZNF80, PROX1, PRDM9, MED15, SMAD4, GTF3C4, HEY2, RARG, GTF2B, DMRT1, CLASRP, RFXAP, TAF13, ZFP37, ZBTB12, CHD2, MSX1, ANKS3, POGK, ZSWIM4, RAX2, EZH1, CBX7, MAFF, NRF1, CREBL2, SMARCA2, ZNF385A, CEBPD, YEATS2, THRAP3, EZH2, MCM7, RUNX1T1, DMRT3, SUGP1, IRX5, FIGLA, ZNF223, HABP4, ZNF488, CENPB, MCM6, SF1, TCERG1, SIRT2, DACH1, POU3F3, POLR3F, NCOA4, LMO3, NR2C2, ELOA2, ZBTB33, ZHX3, ARID4A, CXXC1, BRPF1, TRIP13, CEBPE, PBX2, ARX, AR, CDX4, GLI3, MYBBP1A, SMARCD2, ALYREF, FOXE3, CREB1, ANKRD1, MXD1, HSFX1, ZNF273, ZBTB39, KHDRBS2, FOS, IKBKB, ZNF593, L3MBTL1, ING3, ABT1, SSX2, ZFP28, THAP7, NR5A2, HOXB4, FUBP3, USF1, EMX1, SNAI3, ZSCAN4, MSC, SAFB, HOXA3, PATZ1, ZFY, NMI, SMAD1, L3MBTL2, MED7, HDAC11, HOXA10, EIF5B, ZNF208, ZNF394, POU2F2, SERTAD3, ETV6, HOXC11, RHOXF1, BCL3, TFE3, TOE1, PITX1, NFIX, HDAC2, VCY, MXD3, POLR2J, SETBP1, GCM2, GLI4, FOXP3, PTTG1, NOTCH3, ZNF257, ATF2, GLI2, UPF1, PIR, MDM4, TRIM33, NKX3-2, SPZ1, FHL2, ARID4B, NKRF, DIDO1, ETV7, HOXD9, GLIS2, FOSL2, ZNF202, ZNF354C, MNDA, ZNF274, HR, NCOR1, ETV2, TRIM29, FXR2, RFX3, SHPRH, PCGF2, INSM2, ERCC6, BARD1, ZBTB35, GTF3C3, EGR1, DDX54, VHL, NSD3, PAX9, RBAK, NFATC4, XBP1, ZNF419, NKX2-1, ATF7, ZNF121, ANKRA2, EPC1, DLX4, GTF2E1, SRCAP, ORC2, MLLT6, MED14, ZSCAN26, TCF7, ZNF440, ZNF2, ZHX1, LMX1A, RNF14, NPM1, KAT2B, HMGA2, HNRNPK, PHOX2B, ASCC2, NEUROD6, HHEX, FOXJ1, GATAD2B, SIRT3, PAX4, ELK1, ZNF107, IRF9, SCAND1, STAT3, DMTF1, ZNF410, ZNF449, HELZ2, TBL1X, ZNF263, NFE2L3, TCEA3, ANKS1A, NPM2, H1-10, TLE3, ASB4, NKX6-2, ZDHHC7, PPARGC1B, ZNF707, C1D, SIRT5, GSX1, HOXD3, DEK, ZNF200, LCORL, ASB15, SSBP2, SEC14L2, FOXF2, ZNF287, TFDP2, GATA3, SCML2, NDN, APEX1, SIRT4, NFE2, TSG101, INSM1, ZNF358, BRPF3, SALL3, PBX1, ZNF251, NR2E1, KDM2A, NFKB2, KLF10, ZNF300, FUBP1, UBP1, BRCA2, ZFP57, PHF19, ZNF493, ZNF182, MTF2, HMGN5, SP100, HIVEP1, CAPN15, BTF3, ZNF174, PBRM1, HNRNPD, TRIM25, ZNF22, KLF15, HOMEZ, TAF1, PBX3, ZNF135, RBBP7, SPO11, RELB, MXD4, REST, NFRKB, HOXB1, SUV39H2, SNIP1, URI1, TAF7, TBX21, ING4, ARID1B, NFKBIB, ZNF439, KAT6B, PGR, KNTC1, NEUROG3, ZNF418, TARBP2, TSHZ1, POU6F1, EYA2, NRIP1, BIN1, SOX6, ZNF549, IRX3, HOXD12, KMT2A, ZSCAN5A, TSHZ2, ZIC1, ZBTB5, ZNF175, FOXD4, HOXA11, ZNF564, CTNNB1, SOX9, CDC5L, KRABD4, SMAD6, ZRANB2, ZNF585B, ZNF442, NR4A3, SOX5, NPAS1, NFIL3, IRF5, TCF20, BTG2, ABTB3, ZSCAN18, SP4, PHF2, H1-4, CSRP3, CBX6, DAB2, MZF1, THRB, PRRX2, SAP18, HEYL, HOXA9, ZIC2, SMARCE1, ZBTB7A, ZNF655, MEOX1, ZFP91, STAT5A, ID1, SFSWAP, STAT5B, WBP11, SPOCD1, GATAD2A, DUX3, ANKRD53, CBX3, ZKSCAN8, FXR1, KDM5C, HTATIP2, POLR2L, FOXN2, ZNF100, POLR2A, HDAC5, HELZ, DPF2, NFXL1, UBN1, HOXB5, ZNF239, ING2, ZNF547, ELF5, ZNF264, NR1D1, NR5A1, CEBPZ, ASCC3, HOXC10, ZBTB46, PAX3, NELFB, YBX3, CEBPA, SNW1, NAP1L4, ZNF207, TAF15, ZNF148, ZNF366, ZNF486, ZNF565, ETS1, LHX6, HOXA4, VENTX, TCFL5, HBP1, TMF1, ZNF43, SIX2, ONECUT2, ZNF71, SMAD3, SNRNP27, ZNF519, SRF, TRIB3, ZNF334, ZNF30, ZNF397, ZNF76, ZNF146, H2BC3, GATA5, ZNF234, RAD51B, HIPK2, ZNF513, SSX3, POLR3B, NKD2, ZNF337, DTX1, ZBTB17, ZNF689, BHLHA15, POU3F1, ZNF254, ZFPM1, MTA2, ZBTB14, CTDP1, ZNF35, ZNF256, NEUROD4, FOXD2, CHD7, IRF3, ZNF669, RBM7, NFATC2, RFX7, NFKBIL1, BRD8, ANKRD33, OTX2, ZNF490, POLR2H, JUND, ASCL3, SUPT7L, YAF2, ZNHIT3, SNAPC4, MSX2, SP1, ZNF396, ZNF212, ELK4, ZFHX3, PPARA, TONSL, INTS12, PRDM7, RBM39, ZNF134, ZNF33A, SCML1, FOXS1, CHD5, SUFU, MAZ, ID4, ZNF433, MED23, BNC1, PHB2, MIS18BP1, CELF3, SKIL, PHF12, IRX2, RBM14, SATB1, GTF2H4, DEDD, FMR1, PHTF1, GTF3C5, TLX3, ZBTB2, ZNF253, WT1, TCF7L1, FBXO7, ESR2, ZNF211, ANKRD42, EPAS1, SP110, ZNF615, POLR2F, LHX2, H1-0, PDLIM4, MCM4, NR2F6, CBX8, SOX2, SOX7, ZNF222, ZNF283, ZNF250, FOXF1, SP2, ZNF596, POU1F1, TCOF1, ZNF586, BOLA1, ASCC1, ZNF623, ANKRD10, SERTAD1, BAZ1A, MED4, ZMYND11, GBX2, GATAD1, PHF3, ZNF12, TOX, GMEB2, SHOX2, ZNF524, CREG1, CDX1, POLR2C, TRIM15, ZNF343, ZDHHC9, ZNF471, EBF2, RUNX2, TCF7L2, VAX1, TRIM21, ZBTB7B, ZBTB26, ST18, HTATSF1, HDAC10, MLLT10, TBX6, NHLH1, CHD4, TCF15, TCF21, STAT4, TAL1, TAL2, ZBTB43, SUPT4H1, BTAF1, TBP, NPAS3, ZNF398, AHR, MED30, PTMA, MPHOSPH8, SRSF9, ANKRD45, ZNF644, ATF3, MPLKIP, THRA, ZNF708, BCLAF1, BZW1, POLR1H, ZNF560, SRSF8, AEBP1, TOP2B, KLF12, PHF5A, ZNF341, TAF6L, ZNF345, CITED4, ZNF70, ZNF583, NELFA, ZNF404, SNAI2, KLF1, HOXA6, MCM3, ZBTB1, HIVEP2, BAZ2B, KLF11, HSF4, ZNF555, MEIS2, ZNF646, ZBTB16, ZFP30, ZNF491, RBL2, RXRG, SMARCD1, SCRT2, NEUROG2, CRY1, SMARCA4, DLX1, ZBTB40, ELOC, GLI1, ZNF443, SRSF1, ETV1, ZNF44, ZNF420, EBF3, ZBTB11, ZNF496, CNOT8, ZSCAN32, SOX8, POLR3D, ERF, MEIS3, KAT6A, DPF3, SPEN, ZBTB8A, TAF9, NR4A2, ZNF14, ELL, PER2, ZNF221, PER3, SRSF2, PBX4, TAF1L, EAF1, ZNF426, PARP1, SUPT5H, NFX1, TFAP2C, ESPL1, PIAS2, TCF19, IRF7, PHF23, SFMBT1, ERG, MSL3, CTNNBL1, BRWD1, ZNF8, ASB1, HNRNPUL1, ZNF317, SNAPC5, GMEB1, SIRT7, HOXA7, BCL11A, TFAP2D, TLE6, IRX4, ZNF205, PROP1, RUNX3, TBX15, BHLHE40, ZNF48, ZDHHC1, NR1D2, LMX1B, SIX6, GRHL1, CBFA2T3, USF2, PLRG1, ING5, ZNF350, LHX9, ZNF77, TAF12, MCM8, ZNF219, ARID1A, SMARCC2, SMARCA5, HLTF, GTF3C1, ARID3A, ZNF670, RFX2, TGIF2LX, ZNF512, EP400, TRIM16, PLAG1, MITF, BACH1, RXRA, BPTF, FOXA2, MAX, SOX21, NHLH2, ZSCAN12, HOXA13, ZFP62, DLX6, ZNF34, PRRX1, MYOD1, RREB1, ATF4, ZNF480, LHX4, CEBPG, MYNN, KANK2, TRIM28, PAPOLA, GTF3C2, FEV, POU3F4, NEUROG1, HMGA1, ELL3, NSD1, ZNF326, GATA4, ZNF677, NKX2-8, EYA4, SOX17, NPAS2, HES6, ESX1, POLR2K, POU2F3, PURA, E2F4, TAF11, SMAD9, MLLT1, MKX, SMARCAD1, CLOCK, IRF8, ZFP36L2, TP53, SRSF6, ZNF136, ASH2L, FUS, HMGN3, EP300, PA2G4, BRD1, PWP1, NR3C2, HES1, IKZF2, ZNF573, MECP2, SOX3, ZNF277, JAZF1, H1-5, NAB2, ID2, PDLIM1, CENPK, ZBTB34, NFYA, GLIS1, TFPT, IRX6, CTR9, ELF3, PEG3, DEDD2, TRIM31, LEF1, PML, IRF6, FOXD3, SMARCD3, ZNF275, ZNF93, POLR2G, HNRNPAB, HMGN4, TCEA2, RAD54B, FOXO4, DRAP1, ZNF441, POU2F1, PPARG, FBXL19, AFF1, ZNF582, BDP1, ZNF445, H2BC11, TOX2, TP63, POU6F2, ZNF132, ZNF554, SRSF5, SLF1, GTF2E2, CNOT3, MTA1, CIITA, SOX30, POLR2E, SALL1, CREBZF, ZNF354A, NEIL2, ZIM2, FOXM1, RUVBL1, FOXG1, FOXA3, SMARCB1, ZNF165, RBMXL2, SSBP3, PPARGC1A, AHCTF1, ZBTB3, ZNF282, ZNF460, ZNFX1, MYEF2, COIL, ZNF141, SNAPC2, NFKBIA, NSD2, PHF7, TBX22, NFE2L1, FOXP1, ZNF444, CRABP2, ZNF10, EMX2, HES7, PKNOX1, TAF5, NOTCH4, TAF1B, MED27, HMG20B, CEBPB, HEY1, ZFHX2, PIAS4, EGR4, CTBP1, CHD1, ZNF91, ZNF286A, DUX4, SUPT3H, NAP1L2, SSBP4, ZFP82, FOXJ3, ZNF331, SOX11, SMYD1, ZNF138, MTF1, HOXC8, E2F1, ZNF563, SNRPD1, ZNF382, CNOT6L, TBX3, SFPQ, BTG1, ZFP1, PRDM13, MAML3, MYCN, MYCL, RAI1, FANK1, CRAMP1, MED6, TFEC, SIX3, LCOR, CDX2, AGAP3, TEAD2, POLR1D, ZFP42, VEZF1, SMAD7, SOX15, STAT2, NELFE, CHAF1A, DAXX, MEF2B, ZNF546, SPIC, AFF4, ZNF157, ZDHHC16, SUZ12, ZNF584, TCF3, PRDM14, CSDE1, DAZAP2, HNF4A, HES2, RB1, PRICKLE3, UBE2K, ASB10, KCNIP3, FCMR, NR0B2, ZNF25, HMGN1, BLZF1, NR1H4, ZNF578, BHLHE41, PKNOX2, TEAD4, ELAVL2, JADE2, TSC22D4, ZNF227, ZEB2, TADA3, HOXD1, TLX2, ZNF544, MEOX2, TWIST2, TAF1C, DPF1, BCL11B, JADE3, NFIA, NCOA5, ASXL1, JDP2, RNPS1, ZNF23, HTT, SSRP1, JMY, JRK, ECD, SOX1, TEAD3, ARNT2, TFEB, EN2, ZKSCAN1, ADNP, ZNF500, DMRTB1, KLF16, HDAC9, NIFK, PHF20, ZNF17, MYF5, FOXD4L4, POLR2D, ZNF45, DACH2, LIN28A, OVOL1, MYCBP, ZNF225, TP73, MYOCD, HMGB4, HOXC13, FOXN4, H2BC5, POU3F2, MLX, ZNF581, PGBD1, ZNF24, ZNF711, ZFP90, DMRTC2, MAF, ALX4, ZNF417, DMRT2, HOXB9, CBFB, RERE, PDX1, POLR1A, NFYC, ZNF281, TLX1, EEF1A1, IRF2, GSC, SUB1, PLAGL2, FOSB, BAZ1B, PYGO1, ZBTB25, ZNF606, ZNF224, LDB1, SIM1, MAFK, ZNF229, ZNF92, TSC22D3, FOSL1, PER1, SSB, TBX1, POLR2B, PNRC2, TRIM22, H2BC15, DMRTA1, ZEB1, TBPL1, ZSCAN22, TSHZ3, RYBP, RBBP4, MAF1, H2BC9, HMGXB4, ZNF143, ZNF280B, PAX6, TRPS1, PAX2, PHF13, BMAL1, SS18L1, TSC22D2, GTF2H1, DDX20, MLXIP, APC, ATF6, SMARCC1, BARHL1, ASCL2, ZNF514, BRIP1, ING1, FOXC1, CTNNBIP1, TAF4B, LYL1, TCF12, WWTR1, SKI, PMS1, RBBP8NL, CRX, RBM15, NFKBIZ, SCAF8, RCOR2, HOXA1, KHDRBS1, FOXO3, IRF4, ZNF276, ILF3, GTF2H2, SRSF10, TRRAP, EED, ZSCAN2, RARB, ZNF160, POLR2J2, MBD3L1, HESX1, PLAGL1, HOXB8, HIC1, VGLL2, HAND2, HOXA2, GTF2F1, ARHGAP35, PRDM12, ZNF571, ZKSCAN5, CREBBP, SHOX, FOXQ1, HOXB7, SAP30, RGS14, ZBTB22, NFAT5, XRCC3, MATR3, ESRRG, RNF6, TBX4, GZF1, NR1H2, EVX1, GCFC2, GTF2IRD1, ESR1, ZNF473, ZNF335, NELFCD, NEUROD2, RARA, ARID5B, ZFP36, ZSCAN10, BUD31, HDAC4, ZNF626, PPAN, NKX2-2, POLR2I, NSMCE3, MAML1, ZNF347, HDGF, SNRPB, HOXA5, HOXD8, DLX2, DR1, ZBTB6, POLR3H, ZDHHC6, ZNF510, PIAS3, NKX2-5, ATM, HSF2BP, ELL2, ERCC3, PITX3, SIX4, DNMT1, CTCF, SNAPC3, BATF3, HOXD10, ZNF624, SAFB2, ISL2, GON4L, ZNF688, TFAP2E, ZKSCAN4, FOXL2, ZNF75A, MED17, ERCC2, HLF, PAWR, ZNF214, TIGD4, ZNF483, CITED1, CNOT7, ZNF714, SUPT6H, RING1, OLIG2, ZNF18, ZIM3, ZDHHC15, ASB8, ZNF501, ASB12, ZSCAN31, ATRX, ZNF189, HAX1, ZNF26, ZBTB24, ZNF3, NCOA2, FOXL1, KLF3, SIRT1, ZNF462, ZNF627, ANKRD2, MIXL1, ZNF280A, ZNF354B, CIC, KLF8, POLR3E, ASCL1, TBC1D2B, SOX10, HMGN2, UBTF, H1-6, VSX2, ZNF577, SALL4, JMJD1C, FOXC2, MED12, RFC1, NR1H3, GATA6, ZNF230, ZNF154, SOX12, ZNF568, ZNF507, GABPB2, ZNF512B, ZNF559, HCLS1, KLF7, REXO4, CNBP, BMAL2, ANKRD22, ZNF266, KDM5B, ZNF169, ZNF638, TBR1, KLF2, ZNF142, HDAC7, RSF1, CREB5, EBF1, TBX10, CRTC1, POU5F1B, FOXI1, NANOG, TRIM5, HIC2, BARX2, ELOA, ATF6B, HOXC4, ASB11, EGR3, HSFY1, MYOG, GFI1, NCOA1, KDM5D, TRIM32, MYF6, IKZF3, CREB3L3, FOXP2, ZNF408, SP8, FOXN1, TRIP6, ISL1, ETV4, LHX1, IGHMBP2, ATF7IP, FHL5, HSF1, RBL1, EOMES, YEATS4, RBMX, E2F6, HIF3A, EHF, NR2F2, SREBF1, MMS19, H1-2, CARF, LMO1, ZNF585A, HAND1, ZNF304, MRTFB, HIF1A, PPARD, RBCK1, SP7, ZNF195, DEAF1, TOX3, BRCA1, ANKRD30A, NFIC, ILF2, CBX4, APBB2, TFDP3, RBPJ, E2F5, MYT1L, NR1I3, PAPOLG, ZSCAN1, ASB9, CREM, KDM4A, HMGB2, IRX1, XRCC5, ZNF610, ETS2, ID3, ZNF33B, TFAP4, CREB3, SLA2, FOXN3, ZNF713, NFE2L2, NAP1L3, MBD1, PAX8, DNMT3A, JUNB, NOTCH2, NR4A1, ZNF432, ABL1, AATF, HDX, PRDM6, ZNF324, ZDHHC21, ZNF217, MEIS1, ATF5, ZBTB48, YBX1, RAI14, MECOM, NME2, ZNF133, ZNF461, ZNF597, CALCOCO1, SOX4, PHOX2A, PNN, DMBX1, PBXIP1, PIAS1, RFX1, HEXIM1, MED1, TRERF1, ZIC3, ZNF479, ZNF423, ZBTB21, XRCC6, ONECUT1, MYB, TOX4, XPC, AIRE, PAX7, ZNF268, KLF5, HMX1, ARID3B, DOT1L, GLIS3, GATA2, ZNF639, LRRFIP1, ZNF611, NKX3-1, TAF5L, ZFPM2, ASB6, ZNF467, KLF9, MTA3, SMARCA1, TP53BP1, ZNF875, GFI1B, TARDBP, SOX13, ZNF292, DNAJC2, ZNF20, KLF13, MEN1, PAXBP1, KMT2C, EN1, TCEANC2, PHF6, FOXA1, DHX38, NKX6-1, ZNF236, ZNF7, TAF4, PRDM1, POU4F1, UTF1, HDAC3, ESRRA, PSIP1, TAF10, TFCP2L1, JUN, TRIM24, ZNF436, TGIF2, HOXD11, COPS5, STAT1, PYGO2, ZNF112, RAX, DIP2C, CREB3L1, BARX1, GSX2, LMO2, ERCC8, BACH2, ETV3, ELOB, BATF, WDHD1, ELK3, HOXD13, RNF2, SIX5, HOXB3, HOXC6, PAPOLB, ZNF589, HOXC12, L3MBTL3, CSDC2, SERTAD2, RNF19A, MED31, TULP4, LIMD1, ZNF595, ZNF235, FOXK2, ZFPL1, LBX1, HOXC5, NR1I2, CUX2, GTF2I, ZNF226, TGFB1I1, FOXB1, ZSCAN16, NONO, ZNF117, ZNF114, POLR1C, TFCP2, HMG20A, MLLT3, KDM4C, KDM2B, AFF3, BBX, GTF2F2, PHF21B, MCM2, ZNF19, RNF141, IRF1, APBB1, CERS3, RFX5, PDCD11, TTF2, SUGP2, KHSRP, ZNF37A, MED21, ZNF319, ZFP64, ZNF429, EYA3, NCOR2, MED8, ZNF558, SIN3A, SP3, DDB2, IKBKG, KAT5, GTF2H3, ZFP2, ZNF407, EHMT1, KLF14, ZBTB32, POLR3C, ANKRD6, PRDM8, ZNF79, ZNF75D, DNMT3L, MBD2, EHMT2, HOXB2, CSRP2, EGR2, ZDHHC2, ZNF81, ZNF416, PRDM10, IFI16, SP140, GATA1, ARNT, KDM4B, VGLL1, PHF1, GTF2A2, ELF4, HOXC9, ZNF599, E2F2, RAD51, CTDSPL, HMGB3, POLR3K, ZNF285, E2F8, PCBD1, ZNF248, RORA, CITED2, ATF1, ZNF140, SRRM1, ZFX, ZNF124, SATB2, MAFA, ESRRB, ZNF213, OTX1, ELF1, NAB1, ZNF446, TFAP2B, OVOL2, REL, ANKEF1, ZNF333, TBX2, ASH1L, ZNF90, L3MBTL4, RUNX1, ZNF311, SPI1, ZC3H4, ZNF74, PTF1A, ZNF580, TWIST1, NOCT, DDX5, VDR, MEF2D, POU4F3, SRSF3, JADE1, SMAD5, RXRB, HES4, ATOH1, ZNF384, PRDM16, ZDHHC13, PRP4K, PRDM5, DCP1A, EWSR1, EDF1, TARBP1, NCOA3, ZNF84, H2BC21, KLF4, NFATC1, NAA15, HOXB13, ALX3, ZNF747, TBXT, SND1, MAFB, SMURF2, KMT2E, ZSCAN21, RELA, TBX19, TAX1BP3, ZNF469, E2F3, ZNF296, HNF1B, TGIF2LY, PRDM4, SNAPC1, H1-3, ZZZ3, AEBP2, MED13, PQBP1, TCEA1, PCGF6, MLXIPL, HDAC1, MCM9, RNF4, TIMELESS, ZNF177, PITX2, TAF1A, TULP3, MEF2A, PRDM2, CHURC1, SOX14, CASZ1, MYC, FOXH1, HIVEP3, BRDT, HINFP, RLF, IKZF1, FOXJ2, TIAL1, TAF6, ZNF431, ZNF302, ASB3, SNAI1, ZSCAN9, RFX6, ZBTB37, POU2AF1, RORC, ANKZF1, NFKB1, WWP1, HNF1A, IRF2BP1, ABTB1, SIX1, SPDEF, LZTR1, ZNF85, CTCFL, DLX3, SREBF2, NR2C1, ZNF550, DDIT3, TAF9B, ZNF695, SALL2, TRIP11, SCRT1, HSF2, ZNF32, DENND4A, LMO4, FLI1, NEUROD1, LZTS1, NR2F1, TBX5, JARID2, UIMC1, LDB2, VSX1, ZNF180, CERS4, TOB1, ZNF556, RBM15B, ZFP36L1, ZNF567, ZBTB9, GSC2, MXI1, ANKRD49, ZNF641, ZNF653, ZBTB45, TSC22D1, CNOT2, ZNF679, TEF, ZNF41, MED26, ZSCAN23, CAVIN1, ZNF823, DLX5, ZHX2, NRBF2, ZNF675, ZNF184, SOWAHC, HIRA, TNFAIP3, GTF2A1, ZNF671, ZNF566, NCOA6, MYBL2, BRF1, MED16, CBFA2T2, ZNF197, VAX2, COPS2, MAFG, ZNF649, MCM5, FOXD4L1, TLE2, MAP3K7CL, TBX20, PHF14, DBP, RORB, FOXO1, ANKRD7, ZNF451, PHF21A, SRY, ZMYM2, CNOT4, YY1, ZNF16, TEAD1, TBX18, SSX5, DDB1, ZNF570, ZBTB18, DMAP1, POLR3A, KAT7, PAX1, HOXB6, SSX1, SPIB, ZBTB10, ZKSCAN3, SMAD2, NR3C1, GCM1, POU4F2, ZNF551, NR0B1, RLIM, HDAC8, FOXE1, SIN3B, GABPA, SUPT16H, OLIG1, HCFC1, PHF10, CNOT6, ETV5, CERS5, MYBL1, NR2E3, BCL6B, XAB2, SCMH1, CNTRL, RBPJL, KLF6, MRTFA, ZNF540, CHD8, BOLA2, AIP, ZBTB38, POLR1B, CERS2, ELF2, ZNF502, NKX2-3, ZNF155, RFXANK, SLC2A4RG, NFYB, ZNF557, BRD7, ZNF430, ZNF83, RUVBL2, ZNF101, RFX4, NRL, BARHL2, EIF2AK2, SIM2, CREB3L4, TCEAL1, PCBD2, FOXP4, POU5F1, TLE1, PREB, YTHDC1, ZBTB20, RBFOX2, NFATC3, TCF4, MBD3, TFAP2A, TBC1D22A, OLIG3, PAX5, HNF4G, ZFP41, TOPORS
Column: 13104_2015_1039_MOESM3_ESM.xls-First_sheet-Symbol

Paper: PMC4373352 (part 2 of 3)
